Paper: PMC11698950
Source: Rummagene, which extracts columns of genes from supplementary tables. Genes are given as human symbols even where the study used another organism, and not in the table's order.

Column: 41598_2024_84271_MOESM1_ESM.xlsx-STable_9-ClinVar_variant_ID_gene_code_variant_effect_and_frequencies_of_the_alternative_allele_in_Eivissa_IBS_and_Menorca
Genes (6): USH2A, PDE6A, ACKR1, NECTIN3, SLC29A3, DNAI1
